Paper: PMC11217070
Source: Rummagene, which extracts columns of genes from supplementary tables. Genes are given as human symbols even where the study used another organism, and not in the table's order.

Column: 43032_2024_1500_MOESM1_ESM.docx-0-Name
Genes (21): ACKR3, AGT, AGTR1, AKR1B1, AKT1, AR, BAAT, BCL2, CALB2, CASP3, CASP9, CCK, CDH1, CFTR, CIB1, CSF1R, CSF2, CXCL12, CXCL8, CXCR4, CYP11A1

Column: 43032_2024_1500_MOESM1_ESM.docx-0-Name_1
Genes (21): CYP1A1, EP300, EPHB2, EPHB4, ESR1, FGFR1, FGFR2, FH, FLT4, FOS, FOXP3, GNRH1, GNRHR, GPER1, GSK3B, HIF1A, HRAS, IGF1R, IL1B, IL6, INS

Column: 43032_2024_1500_MOESM1_ESM.docx-0-Name_2
Genes (21): JAK1, JUN, KDR, KIT, KRAS, LEP, LPAR1, LPAR2, LTF, MAPK1, MAPK3, MAPK8, MET, MME, MMP2, MMP9, NCOA3, NEURL1, PAEP, PDGFRA, PIK3CA

Column: 43032_2024_1500_MOESM1_ESM.docx-0-Name_3
Genes (20): PPARG, PPP2R1A, PRKCA, PRL, PTGS2, PTK2, RET, RRAS2, SDHB, SDHC, SDHD, SERPINE1, SRC, SREBF1, STK11, TGFB1, TNF, TP53, UGT1A1, ZHX2
